Source: Rummagene, which extracts columns of genes from supplementary tables. Genes are given as human symbols even where the study used another organism, and not in the table's order.

Genes (979): A2ML1, ABCE1, ABCF2, ABO, ABRACL, ABTB3, ACAT2, ACKR2, ACOT8, ACSL6, ACTB, ACTG1, ACTN1, ACTR3, ADAM8, ADAMTS4, AGL, AGPAT1, AGPS, AHCYL2, AK1, AK2, AKR1B1, ALG14, ALG3, ALPL, ALYREF, ANKRD22, ANKRD9, ANLN, ANO1, ANXA1, ANXA3, APLNR, APOL3, APOO, APRT, ARAF, AREG, ARF3, ARG1, ARG2, ARHGAP4, ARHGEF39, ARID3A, ARL1, ARL8B, ARPC4, ARPP19, ARRB1, ASF1B, ASPM, ASS1, ATXN7L1, AURKA, AURKB, AVEN, AVIL, B3GALNT2, B3GLCT, B3GNT8, B4GALT5, BACE2, BAG3, BAIAP2L1, BAK1, BASP1, BCAM, BCL2A1, BCL2L11, BCL3, BDKRB2, BIN1, BIRC5, BLOC1S2, BMP7, BNC1, BPNT2, BRCA1, BRINP1, BRMS1, BUB1, BUB1B, BZW1, C1GALT1, C1QTNF6, C2CD2L, CALCRL, CALM2, CALM3, CAPG, CAPN1, CARHSP1, CARNMT1, CASP14, CASP3, CASP4, CBX2, CCDC141, CCDC167, CCL11, CCL2, CCL20, CCL21, CCL8, CCNA2, CCNB1, CCNB2, CCNE2, CCNYL1, CCR1, CCT5, CCT6A, CD14, CD27, CD320, CD38, CD40, CD47, CD68, CD69, CDA, CDC20, CDC26, CDC34, CDC42EP3, CDCA2, CDCA3, CDCA8, CDCP1, CDH3, CDK1, CDK17, CDKN3, CDV3, CELF1, CEMIP2, CENPA, CENPE, CENPF, CENPI, CENPK, CENPN, CENPT, CENPW, CEP19, CEP55, CEP78, CEP83, CFL1, CHEK2, CHI3L1, CHORDC1, CHTF18, CISD2, CITED4, CKAP2, CKAP2L, CKB, CKMT1A, CKS2, CLCA2, CLCF1, CLEC12A, CLSPN, CNFN, CNN2, CNN3, COL27A1, COL4A1, COL8A1, COMP, COMTD1, CORO1A, CORO2A, COTL1, CP, CPEB2, CPXM2, CRABP1, CRELD2, CRYL1, CSE1L, CSF3, CSF3R, CSRP2, CSTB, CTBP2, CTH, CTHRC1, CTPS1, CTSA, CTSL, CWH43, CXCL2, CXCL3, CXCL5, CXCL8, CXCR1, CYB5B, CYCS, CYP27B1, CYP3A4, CYP51A1, CYRIB, CYTIP, DACT2, DAPK1, DBNL, DCBLD1, DCBLD2, DCTPP1, DDIAS, DDX39A, DDX3X, DENND2C, DENR, DESI2, DFFA, DGAT1, DIAPH3, DLGAP5, DLX4, DNAAF11, DNAJA1, DNAJB1, DNAJB11, DNAJB6, DNAJC15, DNAJC25, DNASE1L1, DSC2, DSEL, DSG3, DTL, DTYMK, DUSP18, DUSP2, DYNLL1, DYRK3, E2F8, EAF2, ECE2, ECT2, EFL1, EHBP1L1, EHD1, EIF2AK2, EIF4E, EIF5A, EIF6, ELF3, ELF4, ELL2, ELOVL5, EN1, ENAH, ENG, ENO1, ENTPD3, ENY2, EPHA2, EPSTI1, ERCC6L, EREG, ERO1A, ESCO2, ESM1, ESPL1, ETF1, ETHE1, EXTL3, EZH2, FABP3, FABP4, FADS1, FADS2, FADS3, FAM110A, FAM111B, FAM162A, FAM20B, FAM32A, FAM89A, FAM8A1, FANCD2, FARSA, FBL, FBLIM1, FCGR3A, FCN1, FDFT1, FDPS, FEN1, FERMT1, FGFR1OP2, FHL2, FHL3, FKBP10, FKBP11, FLT4, FMNL2, FNDC1, FOS, FOSL1, FOXF1, FPGS, FSCN1, FUNDC1, FXYD5, FYB1, G3BP1, GAL, GALNT3, GAPDH, GARS1, GBE1, GCH1, GDPGP1, GEMIN5, GFM2, GFRA2, GGCT, GGCX, GINS2, GJA1, GJB2, GJB6, GK, GLO1, GNA12, GNA15, GNG12, GNG5, GOLT1B, GOT2, GPC1, GPR15LG, GPR171, GPR18, GPR65, GPR68, GPRC5A, GPSM2, GPT2, GPX1, GPX7, GRB2, GRN, GRP, GSPT1, GSTM1, GSTP1, GTSE1, GUSB, GYS1, H2AC11, H2AC6, H2AZ1, HAS3, HAUS1, HAUS7, HBEGF, HCK, HDAC1, HELLS, HIF1A, HIKESHI, HJURP, HK2, HMGB3, HMGCS1, HMMR, HMOX2, HNRNPA3, HPRT1, HS3ST1, HSD17B2, HSP90B1, HSPA4L, HSPA5, HSPA8, HSPBP1, HSPD1, HSPE1, HSPH1, HYAL1, HYCC1, IDH3A, IDI1, IER3, IGF1, IGFBP2, IGFBP4, IGFL1, IGSF3, IL17F, IL18, IL1A, IL1B, IL1RN, IL21R, IL2RG, IL33, IL36A, IL6, IMPDH1, INHBA, INPP1, INPP4B, INTS6, IQGAP3, IREB2, IRF4, IRF6, IRF7, ISG20, ISG20L2, ISYNA1, ITGB6, IVL, IVNS1ABP, JMJD6, JPT1, JUNB, KCTD1, KDR, KIF11, KIF15, KIF20A, KIF22, KIF2C, KIF4A, KIFC1, KLC1, KLF5, KLHL11, KLHL40, KLK10, KNL1, KPNA2, KRT14, KRT17, KRT5, KRT6A, KRT6B, LAD1, LAGE3, LDHA, LDLR, LEO1, LGALS1, LIMA1, LIMS1, LIPG, LLGL1, LMNA, LMNB1, LMNB2, LMTK3, LNX2, LOXL2, LPAR3, LPCAT1, LPO, LRP12, LRRC45, LRRC59, LRRC8A, LSM12, LXN, LY9, LYAR, LYN, LYPLA1, LYZL1, MANF, MAP4K4, MAP7D1, MAPK14, MAPK6, MAPK8IP1, MAPKAPK3, MAPRE1, MARCKS, MARCKSL1, MARS2, MAST2, MBD2, MCM10, MCM2, MCM3, MCM4, MCM5, MCM6, MCMBP, MCUB, MDFI, ME2, ME3, MED28, MELK, MEOX1, MEX3D, MIB1, MICALL1, MID1, MIF, MIS12, MIS18A, MIS18BP1, MIX23, MKI67, MKRN1, MME, MMP1, MMP12, MMP19, MMP28, MMP3, MMP9, MND1, MOB1A, MOCOS, MOV10, MPZL2, MRC2, MRPL12, MRPL17, MRPL55, MRPS10, MRPS12, MRPS17, MRPS25, MSN, MST1R, MT-ND6, MTFR2, MTHFD1L, MTREX, MTRF1, MVD, MVK, MVP, MYBBP1A, MYBL2, MYH9, MYL6B, MYO1B, MYO5A, MZB1, NAA15, NAA50, NACC2, NANP, NCAPG, NCAPH, NDC80, NDRG1, NDUFB2, NDUFC1, NECTIN1, NGF, NGLY1, NHERF1, NIP7, NKG7, NME1, NME2, NOCT, NOL6, NOLC1, NOP10, NOP56, NOP9, NOS3, NPM1, NPM3, NQO2, NR4A1, NR4A3, NREP, NRG1, NSD2, NSDHL, NT5DC2, NTMT1, NUCB2, NUDT21, NUDT5, NUF2, NUP50, NUP93, NUSAP1, NUTF2, NXT1, OAZ1, ODC1, OOEP, OPTN, ORAI2, ORC1, OSBPL3, OSTN, OTUB1, OTUB2, OTULIN, OVOL2, P2RX5, P2RY2, P3H4, P4HB, PA2G4, PAICS, PARPBP, PBK, PBX3, PCLAF, PCSK5, PDE4B, PDIA4, PDLIM5, PDPN, PDXK, PEX11A, PFKP, PFN1, PGAM1, PGF, PGK1, PGM3, PHLDA1, PHLDA2, PI3, PILRA, PINX1, PIP4K2A, PITX1, PKM, PKMYT1, PKP1, PKP2, PLA2G4A, PLAU, PLAUR, PLD1, PLEK, PLEKHA4, PLIN3, PLK1, PLK2, PLPP2, PLVAP, PMVK, PNO1, POGLUT2, POLD1, POLQ, POLR1D, POLR3B, POLR3G, POLRMT, POU2AF1, PPA1, PPAN, PPARD, PPIC, PPIF, PPIL1, PPIL3, PPM1G, PPP1R18, PPP2R1B, PPP2R2B, PRC1, PREX1, PRKAG2, PRKAR1A, PRMT3, PRSS12, PRSS23, PRSS35, PRUNE1, PRXL2A, PSAT1, PSMG2, PSRC1, PSTPIP2, PTAFR, PTGFRN, PTGS2, PTHLH, PTPRE, PTPRR, PTTG1, PVR, PYCARD, PYCR1, PYGL, PYM1, RAB10, RAB20, RACGAP1, RAD51, RAD51AP1, RAN, RANBP6, RAP1B, RAP1GDS1, RAP2B, RARRES1, RCC2, RCOR1, RECQL4, REXO2, RFK, RFX5, RGS4, RHCG, RHNO1, RHOA, RHOC, RHOD, RHOQ, RNASEL, RND1, RNF122, RNF126, RNF19B, RNF38, RNH1, RPL22L1, RPP21, RPS6KA1, RPS6KA4, RRAS2, RRM2, RRP15, RSL1D1, RTCB, RTN2, RTN4RL2, RUBCNL, RUVBL1, S100A10, S100A11, S100A12, S100A14, S100A16, S100A2, S100A5, S100A8, S100A9, SACK1A, SAMD9, SAP30, SAPCD2, SAR1A, SAR1B, SAT1, SBNO2, SCD, SCLY, SCN1B, SCNN1D, SDC4, SDF2L1, SEC23A, SELE, SELL, SELP, SEPHS1, SEPTIN10, SEPTIN8, SERF1A, SERP1, SERPINB1, SERPINB4, SERPINB5, SERPINE1, SERTM1, SEZ6, SFN, SGK1, SGO1, SH2D2A, SHCBP1, SHISA5, SHMT2, SIGLEC10, SIPA1L2, SIX2, SKA1, SKA3, SLA, SLAMF7, SLC16A1, SLC17A7, SLC17A9, SLC19A1, SLC1A4, SLC20A1, SLC25A25, SLC26A6, SLC2A1, SLC35C1, SLC35D2, SLC35E3, SLC35F6, SLC38A7, SLC41A1, SLC43A3, SLC4A7, SLC66A2, SLC6A6, SLC6A8, SLC7A5, SLCO4A1, SMAGP, SMC2, SMIM8, SMN2, SMTNL2, SMYD2, SNAI1, SNAP29, SNRPD1, SNRPF, SNX10, SOD2, SPATA2L, SPC24, SPC25, SPDL1, SPINDOC, SQLE, SQOR, SRGAP1, SRI, SRPX, SRSF3, SSRP1, STAC, STAP2, STC2, STEAP1, STIL, STK10, STK39, STMN4, STRA6, STX3, SULF1, SURF6, SYN1, TACC3, TAF13, TAGLN2, TAX1BP3, TBC1D30, TBC1D7, TBC1D8B, TCAF2, TCN1, TCP1, TDP1, TENM2, TENT2, TFPI, TFPI2, TFRC, TGM1, TGM2, TGM3, THBS2, THBS4, TIMELESS, TIMM22, TIMM8A, TK1, TLR2, TM4SF18, TM4SF5, TMED10, TMED7, TMEM100, TMEM120A, TMEM126A, TMEM14A, TMEM158, TMEM171, TMEM190, TMEM263, TMEM40, TMEM45B, TMEM79, TMOD3, TMPRSS4, TMSB10, TMSB4X, TMX3, TNF, TNFAIP3, TNFRSF10D, TNFRSF12A, TNNC1, TOP1, TOP2A, TOR1AIP2, TPD52, TPGS2, TPI1, TPM3, TPM4, TPMT, TPST2, TPX2, TRA2B, TRAF3, TRAF5, TRAPPC2, TRIB3, TRIM34, TRIP13, TROAP, TRPV3, TRUB1, TSC22D1, TSC22D2, TSPAN11, TSPAN17, TTK, TTR, TTYH2, TUBA1B, TUBA1C, TUBB, TUBB2A, TUBB3, TWF2, TXN, TXNDC17, UBAP1, UBE2C, UBE2G2, UBE2N, UBE2S, UBE2V2, UBFD1, UGDH, UGP2, UHRF1, UPP1, UQCR11, URB2, UTP4, VASP, VEGFA, VLDLR, VNN2, VPREB1, VPREB3, VSNL1, WDR36, WDR77, WNT10A, WNT5B, WWTR1, YKT6, YWHAQ, YWHAZ, ZC3H12A, ZNF185, ZNF207, ZNF217, ZNF296, ZNF706, ZNRD2, ZYG11B
Column: 41598_2022_17111_MOESM1_ESM.xlsx-UP_M1-symbol
Caption: that good quality libraries with an average size of 7.7 million reads (S2 = **1**)  Supplementary Information 1

Genes (1255): AADACL3, AASS, ABAT, ABCA1, ABCA5, ABCC5, ABCG2, ABHD1, ABHD12, ABHD4, ABHD5, ABLIM3, ABR, ABTB1, ACAD8, ACAD9, ACADL, ACAT1, ACE2, ACER3, ACKR4, ACOT2, ACOT7, ACOX2, ACP3, ACSBG1, ACSF2, ACSL1, ACSL3, ACSM1, ACSS2, ACSS3, ACTG2, ACVR2A, ACVR2B, ACY1, ACYP2, ADAM15, ADAMTS19, ADAT2, ADCY2, ADGB, ADGRA3, ADGRD1, ADGRG1, ADGRG6, ADGRL1, ADH6, ADHFE1, ADIG, ADIPOR2, ADIRF, ADORA1, ADSS1, AFF1, AGMO, AGTPBP1, AGTR1, AIF1L, AK4, AKAP12, AKAP13, AKAP7, AKR1C3, ALAD, ALCAM, ALDH1A1, ALDH2, ALDH3A2, ALDH5A1, ALOXE3, AMACR, AMIGO2, AMN1, AMOT, ANGPT4, ANGPTL5, ANK3, ANKH, ANO10, ANXA9, AOX1, AP1AR, AP4M1, APBB1, APOD, APOE, APPL2, APTX, AQP9, ARHGAP10, ARHGAP24, ARHGAP32, ARHGAP6, ARHGEF25, ARMC12, ARRDC2, ARRDC3, ARSB, AS3MT, ASAH1, ASB11, ASCC1, ASCL2, ASH1L, ASPH, ATG13, ATG14, ATG7, ATOSA, ATP13A4, ATP13A5, ATP1A2, ATP1B1, ATP6V0A4, ATP6V1B1, ATP6V1C2, ATXN3, AXDND1, AXIN2, B3GALT2, B3GALT4, B4GALT6, BAIAP2, BAMBI, BAZ2B, BBOX1, BCAS1, BCAT2, BCHE, BCL2L2, BCL6, BCL7A, BEND5, BEND7, BEX2, BHLHE41, BICRAL, BMAL1, BMP4, BNIP3L, BOC, BRD3, BSCL2, BTBD19, BTBD3, BTC, C1QTNF2, C1QTNF7, C2CD2, C4A, C4BPA, C6, CA5B, CA6, CACNA1D, CALB1, CALCB, CALCOCO1, CALCOCO2, CALHM4, CAMTA1, CAPN5, CAPS, CARD14, CARD19, CASD1, CAT, CATSPERG, CAV1, CAVIN4, CBS, CC2D2A, CCDC3, CCDC30, CCDC57, CCDC77, CCDC85A, CCDC9B, CCL26, CCN5, CCND3, CD300LG, CD36, CD52, CD55, CD99L2, CDH4, CDK18, CDK3, CDKL2, CDKL5, CEACAM1, CEP112, CEP126, CEP128, CEP290, CERS2, CERS4, CERS5, CES3, CES4A, CFAP69, CFH, CGN, CGNL1, CHD1L, CHD6, CHN2, CHODL, CHRDL1, CHRNE, CHST1, CIART, CIDEA, CIRBP, CIRSR, CITED2, CKM, CLCN6, CLDN1, CLDN10, CLDN3, CLDN8, CLIP4, CLK1, CLMN, CLMP, CLPX, CLSTN3, CLYBL, CMTM7, CMYA5, CNN1, CNST, CNTFR, COCH, COL6A2, COLEC12, COMT, COP1, COQ8A, CPA4, CPE, CPEB1, CPEB3, CPM, CPQ, CPVL, CR2, CRACD, CREB5, CREBRF, CREG1, CRIM1, CRISPLD1, CRNN, CROT, CRTAC1, CRYAB, CSDC2, CSF1, CSNK2A2, CSPP1, CST6, CTSF, CTTNBP2, CXCL12, CYB561, CYB5R3, CYP11A1, CYP17A1, CYP1A1, CYP27A1, CYP27C1, CYP2B6, CYP2U1, CYP8B1, CYSTM1, D2HGDH, DACH1, DAPL1, DAPP1, DBP, DCAF15, DDAH2, DDHD1, DECR1, DECR2, DEPP1, DES, DGAT2L6, DHRS12, DHRS3, DHRS7B, DIDO1, DIPK1B, DIPK2A, DKK2, DKK3, DLX3, DLX5, DMAC2L, DNAAF4, DNAI7, DNAJA4, DNAJC12, DNASE1, DNASE1L2, DNTTIP1, DOP1B, DRC1, DSG2, DST, DTX2, DYNC1I1, DYRK1B, DZIP1L, EBF2, ECH1, ECHDC1, ECHDC2, ECHS1, ECI2, EDN1, EEPD1, EFHD1, EFNA2, EFNA3, EFNA4, EFNA5, EFNB2, EGLN3, EHHADH, ELAC1, ELF5, ELMO1, ELMOD2, ELMOD3, ELOVL3, ELOVL4, ELOVL7, EMB, EMC9, ENDOU, ENGASE, ENKD1, ENOSF1, ENOX1, ENPP1, ENPP3, ENPP4, ENTREP1, EPB41L3, EPB41L4B, EPCAM, EPHB1, EPHB6, EPHX1, EPHX2, EPHX3, EPS15L1, EPS8L1, EPS8L3, ERBB2, ERBB3, ERMP1, ETFRF1, ETNPPL, ETV5, EVC2, EXPH5, EZH1, F3, FA2H, FAABTP, FAAH, FABP9, FAH, FAHD2A, FAIM, FAM13A, FAM149A, FAM167A, FAM180B, FAM181B, FAM222A, FAM229B, FAM234A, FAM234B, FANK1, FAR2, FASN, FAT4, FBLN7, FBP1, FBP2, FBXL20, FBXL22, FBXL3, FBXO2, FBXO25, FBXO32, FBXO44, FCGRT, FCHO1, FDX1, FEZ1, FGF18, FGF21, FGF22, FGFBP1, FHL1, FHOD3, FIBIN, FITM1, FITM2, FKBP15, FKBP5, FMN1, FMO2, FMO3, FMO5, FRMD3, FRMPD1, FRY, FSD1L, FST, FUT6, FXYD1, FYB2, FYCO1, GABARAPL1, GABBR1, GABRP, GAL3ST1, GALNT15, GAN, GAS6, GAS7, GATA3, GATM, GCDH, GCNT1, GCNT4, GDAP1, GDPD3, GFRA1, GFRA3, GGACT, GGH, GGT6, GHR, GIGYF1, GINM1, GJB1, GJB3, GJB4, GK5, GLRX5, GLT8D2, GLUL, GLYATL2, GNAL, GNG4, GPAM, GPC4, GPD1, GPD1L, GPLD1, GPM6A, GPNMB, GPR146, GPR155, GPR173, GPRC5D, GPRIN2, GRAMD1C, GRB14, GRB7, GSDMA, GSN, GSPT2, GSTT2, GUCY1A1, HACD2, HACD3, HADH, HAL, HAND2, HAUS5, HBP1, HDAC10, HDAC11, HEATR5B, HEPHL1, HES2, HEXA, HEY1, HID1, HIVEP1, HLF, HNMT, HOXA5, HOXA7, HOXC8, HP, HSD17B12, HSD17B13, HSD3B1, HSPA1L, HSPB6, HSPB7, ICE2, ID2, ID4, IDE, IDNK, IFFO1, IFI27L2, IFI30, IFT56, IFT81, IGFBP1, IGIP, IL12RB1, IL1R2, IL20RA, IL20RB, IL34, IL37, IL38, INHBB, INO80D, IP6K2, IQANK1, IQCE, IQCK, IQGAP2, IQSEC1, IRAK1BP1, IRAK2, IRX1, IRX4, IRX6, ISLR, ISM1, ITGA7, ITGBL1, ITIH5, ITPKB, ITPR1, ITPR2, ITPRID2, IVD, IZUMO4, JADE2, JAG2, JPH1, JPH4, KANK2, KANK4, KAT8, KCNK7, KCNMB1, KCNMB4, KCTD4, KDM3B, KDSR, KHK, KIF21A, KIFC2, KIFC3, KIT, KLF11, KLF15, KLHDC3, KLHL22, KLHL24, KLHL29, KLK5, KLK8, KMT2C, KRT15, KRT18, KRT19, KRT2, KRT23, KRT25, KRT26, KRT27, KRT28, KRT31, KRT32, KRT33A, KRT34, KRT35, KRT40, KRT7, KRT72, KRT73, KRT74, KRT75, KRT79, KRT8, KRT81, KRT82, KRT84, KRT85, KRT86, KRTAP1-1, KRTAP10-8, KRTAP11-1, KRTAP12-2, KRTAP13-1, KRTAP3-1, KRTAP3-3, KRTAP4-7, KRTAP9-1, LAMA2, LAMB2, LAPTM4B, LARGE2, LCN2, LDAH, LENG8, LGALS3, LGALS4, LGI1, LGR4, LHFPL5, LHX2, LIFR, LIMS2, LIN7B, LIPK, LIPM, LIX1, LMBRD2, LMO7, LMOD1, LNPEP, LNX1, LONRF1, LONRF3, LOX, LPAR2, LPIN2, LRIG3, LRP5, LRRC17, LRRC20, LRRN2, LRRN4CL, LTBP4, LTC4S, LTF, LURAP1L, LVRN, LY6E, LY6G5B, LY6G6D, LY75, LYSMD2, LYST, LZTS2, MAB21L4, MACROH2A2, MALT1, MAOB, MAP1B, MAP1LC3A, MAPRE3, MARVELD3, MAT1A, MATN2, MBOAT2, MBOAT7, MBP, MCCC1, MCEE, MCF2L, MCFD2, MCRIP2, MCTP1, MDFIC, ME1, MECP2, MEOX2, MERTK, METTL27, MFAP4, MFAP5, MGLL, MGST1, MGST2, MIA, MIMS2, MINDY1, MITF, MKS1, MLF1, MLLT3, MLPH, MLYCD, MMP7, MMUT, MNMIP1, MOGAT2, MOGAT3, MORN4, MOSPD1, MOSPD2, MOXD1, MPIG6B, MPZ, MRGPRF, MSRA, MSRB2, MST1, MT4, MTHFR, MTMR11, MTUS1, MUC15, MUCL1, MUSTN1, MXRA5, MYB, MYCN, MYH11, MYLIP, MYLK, MYO9A, MYOC, MYOM1, MYOZ1, MYSM1, MYZAP, MZF1, N4BP2L1, NAA16, NAALADL2, NAB2, NAMPT, NCKAP5, NDNF, NDRG4, NECAB3, NEO1, NEUROD2, NEXN, NFAT5, NFATC1, NFE2L3, NFIA, NFIB, NFIX, NGEF, NGFR, NIBAN1, NKAPL, NKD1, NME4, NOD2, NOP53, NOS1AP, NOVA1, NOXA1, NPNT, NPR3, NPTXR, NPY1R, NPY5R, NR1D1, NR1H3, NR3C1, NR5A2, NRGN, NTRK2, NTRK3, NUDT6, NUPR1, NUPR2, NXPE3, OCLN, ODAD4, OLFM2, ORMDL3, OSBP, OSBPL1A, OSR1, OSR2, OTOP1, OTOR, OTULINL, OXSM, PACSIN1, PADI3, PAIP2B, PAK3, PALD1, PALM, PAQR3, PARD3B, PATZ1, PCBD1, PCBP4, PCCA, PCCB, PCDH7, PCDHAC2, PCIF1, PCK2, PCOLCE2, PCSK4, PDCD7, PDE1A, PDE4A, PDE4DIP, PDE9A, PDGFRL, PDK2, PDK3, PDK4, PDLIM2, PDLIM4, PDZD2, PDZK1, PDZRN3, PEG3, PENK, PER1, PEX16, PEX3, PFN2, PGAP4, PGLYRP2, PGM5, PGRMC2, PHGR1, PHTF1, PHYHD1, PHYHIP, PI16, PIERCE2, PIGL, PIGR, PIGS, PIGV, PIGZ, PIK3C2G, PIK3IP1, PIK3R1, PKIB, PLA2G2F, PLA2G4B, PLA2G6, PLA2G7, PLA2R1, PLAC9, PLBD1, PLCB4, PLCE1, PLD3, PLEKHA6, PLEKHA7, PLEKHF1, PLIN2, PLLP, PLN, PLP1, PLPP4, PLPP6, PLSCR4, PLTP, PLXDC1, PLXDC2, PMM1, PNPLA2, POF1B, POLR3GL, PON3, POPDC3, POR, POSTN, POU3F1, PPARG, PPDPF, PPM1K, PPP1R1B, PPP1R36, PPT2, PRDM8, PRELP, PRLR, PROCA1, PRODH, PROSER2, PRPF40B, PRR15L, PRSS8, PSAPL1, PSPH, PTCH1, PTDSS1, PTER, PTGIS, PTH1R, PTN, PTPRD, PTPRU, PXMP4, PYGB, QPCT, RAB11FIP2, RAB27A, RAB30, RABEP2, RADIL, RALGAPA2, RALGPS1, RAMP1, RASD1, RASEF, RASGEF1B, RASSF9, RBL2, RBM24, RBM38, RBM47, RBPMS2, RDH16, RECK, REEP5, REM1, RET, RETREG1, RETREG2, REV3L, RFTN2, RHBDD1, RHBDD2, RHBG, RHPN2, RIC3, RIN2, RMDN3, RNASE1, RNASE4, RNASEK, RNF150, RNF157, RNF34, ROBO2, RORA, RORC, RPS6KA5, RRAGB, RRAGD, RSBN1, RTKN, RTN3, RUSC2, RXRA, RXRG, RYR2, S100A13, S100A3, S100A7, S1PR3, SACK1D, SALL2, SARAF, SARDH, SASH1, SATB1, SCARB1, SCGB2A2, SCN4B, SCRN3, SCUBE2, SDR16C5, SEC14L4, SEC14L6, SECISBP2L, SELENOP, SEMA6A, SEPTIN4, SEPTIN6, SERPINA1, SERPINA12, SERPINB10, SERPINB7, SERPING1, SESN1, SETBP1, SETMAR, SFMBT1, SFMBT2, SGK2, SGPL1, SGPP1, SH2D4A, SH3BGR, SHISA2, SHMT1, SHROOM3, SIPA1L3, SIRT3, SLC10A5, SLC12A7, SLC15A1, SLC16A11, SLC16A14, SLC16A7, SLC19A3, SLC22A17, SLC22A31, SLC22A5, SLC25A16, SLC25A20, SLC25A22, SLC25A33, SLC25A34, SLC25A38, SLC26A7, SLC27A4, SLC29A1, SLC2A4, SLC30A3, SLC31A1, SLC31A2, SLC34A2, SLC35D3, SLC35F3, SLC36A2, SLC37A2, SLC39A2, SLC40A1, SLC41A2, SLC46A1, SLC46A2, SLC60A1, SLC6A1, SLC6A15, SLC6A20, SLC6A4, SLC7A8, SLC9A2, SLC9A9, SLCO2B1, SLCO3A1, SLF1, SLITRK6, SMARCD3, SMIM19, SMIM5, SMOC1, SMPD1, SMPD3, SNX9, SOAT1, SORBS1, SORBS2, SORBS3, SOX5, SPART, SPATA7, SPEF2, SPIDR, SPINK6, SPINK7, SPINK9, SPINT2, SPOCK2, SPP1, SPR, SPRY1, SPRY2, SPSB2, SPSB3, SPTLC1, SPTLC3, SRCIN1, SREBF1, SRGAP3, SRM, SSPN, ST3GAL5, ST3GAL6, ST8SIA1, STARD5, STAT5A, STRIP2, STS, STX19, SULT1C4, SULT4A1, SUN2, SUSD2, SYBU, SYNE1, SYNE2, SYNM, SYT1, TANC1, TARS3, TATDN1, TAX1BP1, TBCEL, TCAIM, TCAP, TCEA2, TCF12, TCHHL1, TCP11L2, TCTA, TCTN2, TDO2, TELO2, TENM4, TENT5A, TESK2, TET1, TEX264, TFAP2B, TGFBR3, TGM5, THAP7, THEM5, THNSL2, THRA, THRSP, THYN1, TIMP3, TIMP4, TIPE1, TLCD1, TLCD5, TLE2, TLN2, TLR5, TMBIM6, TMCC3, TMEM102, TMEM109, TMEM117, TMEM120B, TMEM164, TMEM200B, TMEM205, TMEM220, TMEM229B, TMEM237, TMEM25, TMEM268, TMEM42, TMEM43, TMEM45A, TMEM60, TMEM63B, TMEM86A, TMEM97, TMT1A, TMTC1, TMUB2, TNRC18, TNS1, TP53I13, TPD52L1, TPP2, TPPP, TRIM2, TRIM36, TSACC, TSC22D3, TSGA10, TSKU, TSPAN4, TSPYL4, TTC38, TTC39B, TTC7A, TTLL10, TUBA8, TUBE1, TUFT1, TXNIP, UBXN7, UCHL1, ULK1, UNC13D, UNC5B, UNC93B1, UPF3A, UPK3B, URAD, URGCP, USP2, USP20, UST, UTRN, UVRAG, VAMP2, VEGFD, VIPR1, VIPR2, VPS13D, VPS26C, VPS37D, VPS9D1, VTCN1, WASF3, WFDC2, WFS1, WIF1, WWP2, XG, XPC, YPEL4, ZBTB16, ZBTB38, ZC3H6, ZDHHC1, ZDHHC9, ZFP36L2, ZFP57, ZFP62, ZKSCAN8, ZMIZ2, ZNF140, ZNF202, ZNF22, ZNF318, ZNF32, ZNF345, ZNF350, ZNF362, ZNF395, ZNF438, ZNF572, ZNF608, ZNF609, ZNF613, ZNF618, ZNF624, ZNF652, ZNF667, ZNF70, ZNF771, ZNF8, ZNF853, ZPBP, ZRANB1
Column: 41598_2022_17111_MOESM1_ESM.xlsx-DOWN_M1-symbol
Caption: that good quality libraries with an average size of 7.7 million reads (S2 = **1**)  Supplementary Information 1

Genes (961): A2ML1, ABCE1, ABCF2, ABO, ABRACL, ABTB3, ACAT2, ACOT8, ACSL6, ACTB, ACTG1, ACTN1, ACTR3, ADAM8, ADAMTS2, ADAMTS4, ADAMTSL2, ADORA2A, AFAP1, AGL, AGPAT1, AGPS, AHCYL2, AK1, AK2, AKR1B1, ALG3, ALPL, ALYREF, ANKRD22, ANKRD9, ANLN, ANO1, ANXA1, ANXA3, APLNR, APMAP, APRT, ARAF, AREG, ARF3, ARG1, ARG2, ARHGEF39, ARID3A, ARL8B, ARMC6, ARMH4, ARPC4, ARPC5L, ARPP19, ARRB1, ASF1B, ASPM, ASS1, AURKA, AURKB, AVIL, B3GALNT2, B3GLCT, B3GNT2, B3GNT8, B4GALT5, BACE2, BAG3, BAIAP2L1, BAK1, BASP1, BCAM, BCL2A1, BCL2L11, BCL3, BDKRB2, BIN1, BIRC5, BLOC1S2, BMP7, BNC1, BPNT2, BRINP1, BRMS1, BUB1, BUB1B, BZW1, C1GALT1, C1QTNF3, C1QTNF6, C2CD2L, CA2, CALCRL, CALM2, CALM3, CANT1, CAP1, CAPG, CAPN1, CARHSP1, CASP3, CASP4, CBFB, CBX2, CCDC141, CCDC167, CCDC85C, CCL11, CCL2, CCL20, CCL21, CCL3, CCL4, CCL5, CCL8, CCN4, CCNA2, CCNB1, CCNB2, CCNYL1, CCR1, CCT5, CD14, CD1D, CD320, CD40, CD47, CD68, CD69, CDA, CDC20, CDC34, CDC42EP3, CDCA2, CDCA3, CDCA8, CDCP1, CDH11, CDH3, CDK1, CDK17, CDKN3, CDV3, CDYL2, CELF1, CEMIP2, CENPA, CENPE, CENPK, CENPN, CENPO, CENPP, CENPW, CEP19, CEP55, CEP78, CFAP161, CFL1, CHEK2, CHI3L1, CHORDC1, CHSY1, CISD2, CITED4, CKAP2, CKAP2L, CKMT1A, CKS2, CLCA2, CLCF1, CMAS, CNKSR1, CNN2, CNN3, COL11A1, COL27A1, COL4A1, COL5A1, COL8A1, COMP, COMTD1, CORO1A, CORO2A, COTL1, COXFA4L2, CPEB2, CPXM2, CRABP1, CRELD2, CRYL1, CSE1L, CSF3, CSF3R, CSNK1G2, CSRP2, CSTB, CTH, CTHRC1, CTPS1, CTSA, CTSL, CTSV, CWH43, CXCL2, CXCL3, CXCL5, CXCL8, CYB5B, CYCS, CYP27B1, CYP3A4, CYP51A1, CYRIB, CYTH3, CYTH4, CYTIP, DACT2, DAPK1, DAPK3, DBNL, DCBLD1, DCBLD2, DCTPP1, DDX39A, DDX3X, DENND2C, DESI2, DFFA, DGAT1, DIAPH3, DKKL1, DLGAP5, DNAAF11, DNAJB1, DNAJB11, DNAJB6, DNAJC15, DNASE1L1, DOCK10, DOCK4, DOHH, DSC2, DSE, DSEL, DSG3, DTL, DUSP18, DUSP2, DYNLL1, DYRK3, E2F8, EAF1, ECT2, EEF1E1, EFR3B, EHBP1L1, EHD1, EIF2AK2, EIF4E, EIF4G2, EIF5A, EIF6, ELF3, ELF4, ELL2, ELN, ELOVL5, EMP1, ENAH, ENO1, ENY2, EPDR1, EPHA2, EPSTI1, ERCC6L, ERCC8, EREG, ERO1A, ESCO2, ESM1, ESPL1, ETF1, ETHE1, ETS1, EXO1, EXTL3, EZH2, FABP3, FABP4, FADS1, FADS2, FADS3, FAM111B, FAM131C, FAM162A, FAM20B, FAM32A, FAM89A, FANCD2, FARSA, FAT1, FBL, FBLIM1, FBXO45, FCER1A, FCGR2A, FCGR3A, FCN1, FDFT1, FDPS, FERMT1, FHL2, FHL3, FKBP10, FKBP11, FLT4, FMNL2, FNDC1, FOS, FOSL1, FOXF1, FOXM1, FPGS, FSCN1, FUBP1, FXYD5, G3BP1, GABPA, GABRB3, GAL, GAPDH, GAREM1, GARS1, GBE1, GCH1, GEM, GFRA2, GGCT, GINS2, GINS4, GJA1, GJB2, GJB6, GK, GLO1, GNA12, GNA15, GNAI3, GNG12, GNG2, GNG5, GOLT1B, GOT2, GPC1, GPR15LG, GPR65, GPR68, GPRC5A, GPSM2, GPT2, GPX1, GPX7, GRB2, GRHL3, GRK6, GRN, GRP, GSPT1, GSTO1, GSTP1, GTF3A, GUSB, GYS1, H2AC6, H2AZ1, HAS3, HBEGF, HCK, HDAC1, HDHD3, HELLS, HIF1A, HIKESHI, HIVEP3, HJURP, HK2, HMGCS1, HMOX2, HPRT1, HS3ST1, HSD17B2, HSPA4L, HSPA5, HSPA8, HSPBP1, HSPD1, HSPE1, HSPH1, HTR2A, HYAL1, HYCC1, IDH3A, IDI1, IER3, IFNAR1, IGFBP2, IGFBP4, IGFL1, IGSF3, IL18, IL1A, IL1B, IL1RN, IL23A, IL33, IL6, IMPDH1, INHBA, INPP1, IQGAP3, IRAK1, IREB2, IRF4, ISG20, ISG20L2, ISYNA1, ITGA1, ITGB1, ITGB6, IVL, JMJD6, JPT1, JUNB, KCNT1, KDELR3, KIF11, KIF15, KIF20A, KIF22, KIF2C, KIFC1, KLC1, KLF5, KLHL11, KLHL40, KLK10, KNL1, KNTC1, KPNA2, KPNB1, KRT14, KRT17, KRT5, KRT6A, KRT6B, LAD1, LAGE3, LDHA, LDLR, LEO1, LETM1, LGALS1, LGMN, LIG3, LIMA1, LIMS1, LLGL1, LMNA, LMNB1, LMNB2, LMTK3, LNX2, LOXL2, LPAR3, LPCAT1, LRP12, LRP8, LRRC3B, LRRC45, LRRC59, LRRC8A, LRRC8C, LSM12, LUM, LXN, LYN, LYPLA1, LYZL1, MANF, MAP3K7CL, MAP4K4, MAP7D1, MAPK14, MAPK6, MAPKAPK3, MAPRE1, MARCKS, MARCKSL1, MASP1, MCM10, MCM2, MCM4, MCM5, MCMBP, MCUB, MDFI, ME3, MED28, MELK, MEST, MEX3D, MIB1, MICALL1, MID1, MIEN1, MIS18A, MIS18BP1, MIX23, MKI67, MKRN1, MME, MMP1, MMP12, MMP13, MMP19, MMP28, MMP3, MMP9, MND1, MOB1A, MOB3A, MOB3C, MOCOS, MOV10, MPZL2, MRC2, MRPL55, MRPS12, MRPS17, MSN, MST1R, MT-ND6, MTCL1, MTFR2, MTHFD1L, MTREX, MTRF1, MVD, MVK, MVP, MYBL2, MYH9, MYL6B, MYO1B, MYO5A, NAA50, NACC2, NCALD, NCAPD2, NCAPG, NCAPH, NDC80, NDRG1, NECTIN1, NEIL3, NGF, NHERF1, NIP7, NKAIN1, NME2, NOCT, NOL6, NOLC1, NOP10, NOP56, NPM1, NPM3, NQO2, NR4A1, NR4A3, NREP, NSD2, NSDHL, NT5DC2, NTMT1, NUCB2, NUDT21, NUDT5, NUF2, NUP50, NUP93, NUSAP1, NUTF2, NXT1, ODC1, OPTN, ORAI2, ORC1, OSTN, OTUB1, OVOL2, P2RX5, P2RY2, P3H4, P4HB, PA2G4, PACS1, PAQR8, PARP14, PARVA, PBK, PBX3, PCGF3, PCLAF, PCSK5, PDE4B, PDIA4, PDLIM5, PDPN, PFKP, PFN1, PGAM1, PGF, PGK1, PGM3, PGP, PHLDA1, PHLDA2, PI3, PILRA, PIMREG, PINX1, PITX1, PKM, PKMYT1, PKP1, PLA2G4A, PLAU, PLAUR, PLD1, PLEK, PLEKHA4, PLEKHO2, PLIN3, PLK1, PLK2, PLOD2, PLPP2, PLSCR3, PLVAP, PMVK, PNO1, POGLUT2, POLR1D, POLR3G, POLRMT, POP1, PPA1, PPARD, PPIC, PPIF, PPIL1, PPIL3, PPM1G, PPP1R18, PPP2R1B, PPP2R2B, PRC1, PRDM15, PRKAR1A, PRKCD, PRMT3, PRRC1, PRSS12, PRSS23, PRSS35, PRUNE1, PRXL2A, PSAT1, PSMG2, PSRC1, PSTPIP2, PTAFR, PTGFRN, PTGS2, PTHLH, PTP4A3, PTPRR, PTTG1, PVR, PXDN, PYCR1, PYGL, PYM1, RAB10, RAB20, RAB31, RACGAP1, RAD51, RAN, RAP1B, RAP1GDS1, RAP2B, RARRES1, RBL1, RBM14, RETN, REXO2, RGS4, RHCG, RHOC, RHOQ, RITA1, RNASET2, RND1, RNF122, RNF126, RNF19B, RNF38, RNH1, ROR2, RPL22L1, RPP21, RPS6KA1, RPS6KA4, RRAS2, RRM2, RTCB, RTN2, RTN4RL2, RUBCNL, RUVBL1, S100A11, S100A12, S100A14, S100A16, S100A2, S100A5, S100A8, S100A9, SACK1A, SACK1B, SAMD9, SAP30, SAPCD2, SAR1A, SAR1B, SAT1, SCD, SCLY, SCN1B, SDC4, SDF2L1, SEC23A, SEC61G, SELE, SELL, SEPHS1, SEPTIN10, SERF1A, SERP1, SERPINB1, SERPINB4, SERPINE1, SERTM1, SFN, SFRP2, SGK1, SGO1, SH2D2A, SHCBP1, SHISA5, SHLD1, SHMT2, SIPA1L2, SIRAL1, SIX2, SKA1, SKA3, SLA, SLC16A1, SLC17A7, SLC17A9, SLC19A1, SLC1A4, SLC26A6, SLC2A1, SLC35D2, SLC35E3, SLC35F6, SLC35G2, SLC41A1, SLC43A3, SLC4A7, SLC5A1, SLC66A2, SLC6A6, SLC6A8, SLC7A5, SLC9A1, SLCO4A1, SLPI, SMAGP, SMIM8, SMN2, SMTNL2, SMYD2, SNAI1, SNAI2, SNAP29, SNX10, SOD2, SPC24, SPC25, SPDL1, SPRYD7, SPTLC2, SPX, SQLE, SQOR, SRA1, SRGAP1, SRI, SRPX, SRSF3, SSRP1, STAC, STAM, STAMBPL1, STAP2, STEAP1, STEAP2, STEAP4, STIL, STK10, STK39, STMN4, STRA6, SURF6, SYTL2, TACC3, TAF13, TAGLN2, TAX1BP3, TBC1D2, TBC1D30, TBC1D7, TBXAS1, TCAF2, TCN1, TCP1, TENM2, TFPI, TFPI2, TFRC, TGM2, TGM3, THBS2, THBS4, TIMM22, TK1, TLR2, TM4SF18, TM4SF5, TMC7, TMED7, TMEM100, TMEM119, TMEM126A, TMEM158, TMEM171, TMEM176A, TMEM190, TMEM40, TMEM45B, TMEM79, TMOD3, TMPRSS4, TMSB10, TMSB4X, TMX3, TNC, TNF, TNFAIP3, TNFRSF10D, TNFRSF12A, TOP2A, TP63, TPD52, TPGS2, TPI1, TPM3, TPM4, TPMT, TPX2, TRAF3, TRAF5, TRAPPC2, TRIM6, TROAP, TRPV3, TSC22D1, TSC22D2, TSPAN11, TSPAN17, TSPAN9, TSSK3, TTI2, TTK, TTR, TTYH2, TUBA1B, TUBA1C, TUBB, TUBB2A, TUBB3, TUBB6, TUBG1, TUSC3, TWF2, TXN, TXNDC17, UBAP1, UBE2C, UBE2D3, UBE2G2, UBE2N, UBE2Q2, UBE2S, UBE2V2, UBFD1, UGDH, UGP2, UHRF1, UPP1, URB2, USP35, UTP4, UVSSA, VASP, VEGFA, VEGFC, VLDLR, VNN2, VPREB3, VSNL1, WDR1, WDR12, WDR77, WNT10A, WNT5B, WWTR1, YKT6, YWHAQ, YWHAZ, ZC3H12A, ZCCHC8, ZNF185, ZNF207, ZNF296, ZNF598, ZNF706, ZNRD2, ZYG11B
Column: 41598_2022_17111_MOESM1_ESM.xlsx-UP_M2-symbol
Caption: that good quality libraries with an average size of 7.7 million reads (S2 = **1**)  Supplementary Information 1

Paper: PMC9388621 (part 1 of 5)
